Paper: PMC12643534 (part 1 of 2)
Source: Rummagene, which extracts columns of genes from supplementary tables. Genes are given as human symbols even where the study used another organism, and not in the table's order.

Column: jciinsight-10-184041-s251.xlsx-FRONTAL_CORTEX_RAW-Unnamed_1
Genes (2055): CSDE1 FABP5 EHD1 ATP5MG SNRPA GCAT CCNY NUDT21 RRP1 SCN1B CISD2 C1QA CLCN5 XPO1 NPY ARF6 PDE1B MAIP1 SV2C NOMO1 CYBC1 NR1H4 AHSA1 PTPRJ GRIA4 MT3 WDFY3 NEBL RGS7 BRAF MOG EIF3M CKLF TPT1 ENAH RMC1 SLC24A2 PARK7 MOBP AJM1 YIPF3 MYO1D GNAT2 GSX1 MCAM PTBP2 BPHL EIF3K PLS3 ADCY1 ARL8B FLOT2 VTA1 CSE1L RAB3B NMT2 SCN2B ADRM1 PCCB FUS CYRIB ARSA GRIA3 NPM1 CLSTN2 RRAGC TUSC3 DDX42 DHX30 EPB41 DNPEP SKIC8 UBE3A ITSN1 COTL1 VAT1 ARPC5 TEX12 FBXO2 PEF1 GSTK1 MPC2 LZIC ROGDI APBB1 CSPG5 ISCU MAPT PCBP2 PTPRN ANXA3 HUWE1 ATP4A UBA3 VDAC3 RIDA SNRPD2 TMCO1 IGSF8 BRSK1 STAU2 STK39 FAS TIMM10 CPNE1 RAB15 CCPG1 ASTN1 ATXN10 AMPD2 MAP4 U2AF1 PIN1 CAPZB SLC1A4 ACTG1 PDIA4 PPIB RBM8A EIF3G RBM25 PRMT1 GOSR1 NDRG4 ABCE1 PDIA6 ACOX1 SNRPD1 UFM1 CYB5A HEXA KCNA4 YIPF5 DDI2 COPB2 SPTA1 EPHA7 SFXN5 ABL2 MIA2 SMIM1 CBR1 PIGU CCAR2 RGS10 GRIK5 KCNJ6 PDPR UBL3 SYN2 NPLOC4 PEPD RBBP9 ERVMER34-1 WIPF2 TECR MAP1B FAAH UPF1 GHITM CALM1 SNX12 RAB3A VPS45 SGSM1 ITM2B RAB5C NCLN RCN2 CDV3 PPP4R4 RAE1 GAS7 LAMP2 OXR1 MT-ATP8 MACF1 PAQR9 COPS5 SDHA SAR1B CZIB UBE2N ATG7 GPX1 PRG4 TMX2 MOCS3 ACYP2 ARPC4 ADCK1 GNAQ WDR1 ATP5ME NRN1 TBCEL NCALD GNA13 GDAP1 AGAP3 LSM8 CSDC2 WDR54 DOCK4 ERC2 DRC9 CMTR1 EIF3L CCDC6 AMER2 HK1 SLIRP HNRNPF LXN ALDOA NCS1 APOBEC3H NUDC CDC42 MAG INF2 ACADS RAB31 ZFP69 GSTP1 RRAGA ITPA EIF3I CAPS2 CDC42BPB HNRNPD SV2B AGFG2 ENY2 JAM3 SETD7 SMPDL3A RAB1A DMXL2 GPR37 CDC37 MT-CYB AAK1 ADAD1 DCPH1 SRSF2 C1QB AVL9 C6orf58 ZDBF2 TOMM6 FMNL3 ANXA5 NUTF2 EIF3E VDAC2 IPO7 SHOC2 CMBL TXNL1 COPS7A PRR7 STIM2 SLC25A32 ABCG2 ADH5 LDHB KCND2 SYT5 LAT2 BRSK2 MPC1 SYT7 CKAP5 APOA2 NPTX1 STIP1 TIMM13 HACE1 GLDC BIN2 ITPKA TPM4 CUL1 ERMP1 PSMD9 HINT1 ACBD5 MIF CDS2 G3BP1 RAB9A EHMT1 ICA1 SKP1 BDH1 MTCH2 RHOG SLC43A2 NTRK2 MTPN SEC63 AKAP5 PURA VDAC1 PIR VPS50 PPP1R13B HAGH DDX1 ARMC1 PEBP1 CMC1 ACSL3 OMG NCOA5 THEM6 OLFM3 SELENOT DLG1 AP2A2 HARS1 GPD2 CALU ECH1 STT3B PDZD8 ABI2 TOMM34 WASF1 LYRM4 SMC4 RUFY3 MAPK8IP3 PPP6R2 COPB1 VPS53 PACS1 TPM3 ARPC2 SYPL1 GNA14 WDR47 ADD1 IDE CLCN7 TNPO2 GFM1 POLR3B HCFC1 STRAP SMDT1 MT-CO3 PTCD3 WASF3 EPHB2 SNX18 NFU1 SLC12A7 SLC30A3 GMPR PLCB1 LSM3 RAB14 OPLAH TWF2 HAX1 KHSRP KANK2 SNX30 PURG PALM2AKAP2 HNRNPK WDR48 FIS1 KRT8 MARK3 DNAI1 MYO15A SEPTIN6 DCAF7 CLPX UBA5 PHAF1 CBR3 DCUN1D1 KCNJ3 FAIM2 CAAP1 PGK1 OBSCN DECR1 CR1L MIGA2 DNA2 UQCRQ CPSF6 STMN3 ADCY5 MTMR9 COPZ1 DAAM1 SLTM CAMLG BDP1 APBA1 RAB23 PLCH2 CHP1 LIN7B AIP GCN1 KLC2 CLIC4 DPP6 BROX KIF5C PRPF19 HNRNPC SCN2A STUB1 KIAA1217 DMWD HSD17B10 HIBCH PCSK2 PYGL MAP6 RIN1 CSMD3 SGIP1 MTMR6 NPC1 CADM2 GCDH LYRM7 SRRM1 TBCC DMXL1 TRIR ACACA PPT1 APOE NUDT9 HSDL1 RAP1B CBS MYEF2 SMPD1 SRSF7 ACADL PRDX2 TSR2 FXR2 UQCRB ABR UFSP2 VPS11 KIF1B PGM3 EEF1D PSME2 NLRX1 HDAC2 ATRN CLPB GET3 RAP1A THEM4 NRBP1 CRYAB TDRP RDH14 COX20 ATP5PD KLC1 TBCA CCDC88A TKT OPA3 ZYX BEND7 DTD1 RIMS1 CSTF3 DNMT1 CD81 ERP29 NEO1 PTN GSTM5 EXOC5 MCAT MAST1 SNAP91 ATXN2 GSTZ1 CISD1 LGI1 USP9X RGS12 PIANP RTN4 SYK POLDIP3 DOCK6 ESYT2 BPNT1 LY6H CRIP2 EIF2A CUL4A DOCK9 REPS2 ZER1 TMX4 DRP2 SLC44A2 WDR13 SFXN3 TOM1 MATK HACD3 HADHB RAP2C MAP1A LSM4 CALB1 DGKI EIF3B MARK1 COQ5 PGAM1 KIF4A MTARC2 ABHD6 MLF2 ABCB7 ALDOC ASPA PDCD5 PABPN1 MYH9 MTCL3 PDXK FXYD6 UBR4 SPG7 NCAM2 ASNS ITPR2 FSCN1 HNRNPU HDHD3 CYGB NDE1 ELMO1 STK16 CLMN KIF2A ACE RTCA CNNM2 SCN8A DHX15 ZMPSTE24 PPM1L RGL3 TIA1 CLSTN1 AMPH MYCBP GNAI1 GMPR2 PPID EEF1B2 NTNG1 KIT C1QC COMT TMED2 PFDN6 PYGM ODR4 NRBP2 RAB24 TSPAN2 GPC4 SDC4 DNAI7 FADS2 RAP2A RSU1 DDHD2 UCHL5 ANK2 CYLD COPG1 BAX GNB5 SLC24A3 RAN OAT PPP2R1A PHB1 AMPD3 SAFB NEDD4 S100B GOLM2 FGF12 PUF60 MANF ATP6AP2 NCAN ATP5PF GMFB NCDN DAG1 CAP2 PAFAH1B1 VPS35 G6PD LMBRD1 ACTC1 RMND1 HCCS UXS1 OS9 AGK DGKH ADK RTL9 NYAP2 PPM1A GNS RTCB HMGN2 EWSR1 PDPK1 TTC9B CDK17 SLC30A1 WASL LRP1B PRPS1 RBM41 ECI2 PREX1 PAIP1 MCTS1 CNTN1 DDOST TRIP12 WIPF3 RAB10 CORO7 TMOD1 MTPAP UAP1 ATAD1 HMGA1 KIFAP3 CCDC88C EHD3 DCX SIK3 GNAT3 BOLA2 MMGT1 OTUB1 AMER3 COQ8A CHID1 IPO5 CHKB DTNA PSD3 SHFL SNX3 LMNB1 MECP2 FCHO1 VAC14 RAB13 CMC2 POLR2L HDHD2 GPHN WDR37 TPP1 LIN7C CSN3 VCAN ABHD3 FRY SCAI VPS4A ERO1B ARPC3 RBX1 SYT12 FDX1 STX4 LSM12 GPAA1 PPP5C SPRY4 NCAM1 RNF14 CELF2 OPA1 SNW1 PNPO PDE2A ARL8A FYN DCAKD FMR1 NCKAP1 STMN1 RYR2 OCRL HACL2 PTMA EMC7 RYR1 RGS7BP GSTM1 SBF1 RALA SPTBN1 PDIA3 PSME1 AP2A1 PFDN2 PIGK PTPA GET4 STAU1 AGFG1 C1QBP WDR26 ATG5 ALDH5A1 EIF3F EFHD2 GRB2 VPS52 DPP10 CDK16 RAB21 PLEC EPN2 KCNC3 AP1G1 KRT85 GSK3A UBE4A PDK2 COA3 BAG5 STX7 REPS1 ENPP6 PLCG1 WNK2 DLD GIPC1 LUC7L GRID2 FKBP3 TIMM9 DGKG EDC3 PPIA GGA3 FUBP1 NME2 OLA1 HMGB1 PPP1R3A VPS29 KCNQ5 RHOT1 TTPAL CLCN6 GSTA4 MFN2 SRA1 SGO2 RPL14 CUTA PCP4 CPNE4 WBP2 SRPRB GRM7 MBNL2 SLC44A1 MYDGF CD46 THOP1 RO60 EHD2 CNTFR COPS4 ISCA2 NDRG1 AIDA NUDT3 GDAP2 ZFYVE19 PSMD2 SDF2 PDK1 AHSG THY1 BMPR2 GAK GNA11 MOGS HIGD2A MIGA1 NIN RAB6B RALB CSNK2B MECR GAMT GFOD1 SFXN1 DPY30 GRHPR AIFM3 GRIK2 RAC1 GLOD4 UQCRH TTC3 TFRC NCK2 CDIPT TROAP EXOC3 RMDN3 TMA7 EFL1 PLCL1 GLRX3 DDAH2 PDE4D MYO5A LETM1 LMNB2 SNX1 GLRX5 NUCB1 CDK14 DDB1 NAMPT PLK4 SYT2 SLC25A10 SEPTIN8 RPN2 TUSC2 MCU HOOK3 TIMM44 PDP1 STX6 DHX9 ACAA1 ARF5 EPHB6 LMAN2 WFS1 SYT17 HYDIN COPA RBL2 COX7C UFL1 SYT3 EFNB3 DUS3L P4HB PGM1 IRGM GRM5 AP3D1 TIAL1 SVIP ABCC9 DHDH ANXA4 TIAM2 PPOX TLN1 GNAL PRRT2 PSMD4 PLD3 GPM6B ARAF SEPTIN4 RHOA HPRT1 RELN DCTN4 HNRNPL CHMP5 BUB3 TMED4 RFC1 TAMM41 ARPIN PPM1H SPCS2 MCCC2 ELOB ABCB9 RCAN1 ACY1 AP3M2 SLC30A9 HIP1 TSNAX MAGI1 KALRN MTDH ABCB6 GRM4 NUDT5 TOMM22 EPHB1 MCUR1 CD9 NEMF RALY ECPAS BRK1 VAPB RDH11 PRDX1 LIN7A CPLX2 NEDD8 DHRS7 NGEF OGT COQ7 GMPPB RSRC2 ACSL4 BIN1 NLGN3 PPP1R2 NRDC HCN2 DCTN5 PISD EMB PYCR2 CDH11 PDE4A LHPP CPSF7 UGT8 MOB2 TRPV2 SNX6 NCEH1 PGAP1 HTRA1 EMD SEPTIN9 EPS15 SAMM50 API5 PADI2 IPO4 ALMS1 FHL1 KIF5B RHOC CAND1 PAK5 HM13 FCSK ETHE1 GALK1 CPNE2 MBOAT7 ANKH AKT3 UQCR11 ETFB PDE6D NMT1 RAB8B UQCRC2 LGMN OLFM1 EFR3B HGS RRAS RASA3 ASAH1 AIMP1 ILDR2 MMS19 PPME1 PTMS MAT2B NUCB2 BCAT1 CNOT1 DRG2 PSMD8 CERS6 PEX5L CNTN4 SARM1 SYNRG HINT3 RAB18 RNPS1 ECI1 NLGN2 PREP PYGB PIGT DPP9 CRTC1 AGAP1 PCBP3 TNPO1 EPHA3 CLIP2 BAG6 MYH14 SYNPO HMGN3 SDHB SCO1 HSPB8 HACD2 TPPP3 OCA2 NAB2 DMAC1 ACSL6 GFRA2 DPP7 PLPP1 COPS6 ACTN2 TPR NCF1 ACSF3 GRM2 GPX4 USH1G VTI1A NAGK MTAP CLYBL BCAS3 TACC1 VGF AGO2 DGKB PREB H2AZ2 GID8 TUFM G3BP2 MICOS13 TYRP1 PMM1 IMPA1 SSBP1 EEF1A1 STK11 CBX3 GGT7 U2AF2 CELF4 MPP4 AKNA EFNB1 VPS18 UFC1 DMAC2L RTF1 BSN ROBO2 ERO1A STX1B MPP3 KIF3B DIP2A TBCB PSMD1 ACOT2 PKD2 DAAM2 CADM1 ITPR1 AP3S2 ACTN3 TRIM2 PLCL2 CNP H2AC25 PCNP VAMP4 PARP1 MRS2 PARM1 NELL2 VAMP1 ARL6IP5 RADIL HERC4 NDRG2 APOA1 CCT6A DDX6 CPNE5 YKT6 MARF1 ATP9A ARRB1 EXTL2 RGS6 SF3A2 CPLX3 CENPV PTPRS CKAP4 ELAVL1 CAMKV STRN4 ALDH18A1 MGST3 CNR1 ASAP1 REEP1 SARDH MICU1 STT3A STK24 TBCK GRIN1 DLG4 PI4KA PGAM5 MLLT11 SQOR PPM1E DIP2B ERP44 NFS1 CDC42BPA PTH2 MADD RBM3 TESC SCRN3 MYADM LASP1 TIMM22 BANF1 SYN3 BCAP31 BOLA1 CDC5L APLP2 FGF1 WDR7 BRCC3 TRIO LAMP1 DNM2 BSDC1 EFR3A PPIF COPE SYT1 PMPCB GDE1 SACM1L ARL15 APEH PTGR2 ETFA UQCR10 RBM12 SBDS EPHB3 SNRPD3 PTGR3 RABL6 KIF1A SET DGUOK ACOT9 VAMP2 RTKN COASY LGI3 EHD4 GAA NIT1 MYH10 VSX2 UCHL1 ANXA7 ACOT1 RRBP1 MICU3 EMC3 ALCAM VPS41 AAMDC PLCH1 PZP MYO16 ARL3 MAL2 MCMBP NOP56 ALDH2 CPT1C IL19 KIF27 CNPY4 SCN1A RFTN2 PDK3 GNAZ HDAC5 RTN1 TPM1 NUMBL STAM HCN1 SEZ6 PDCD6 ACAP2 FBXO41 FERMT3 SORBS3 ATP6V0C EPN1 GIT1 ATG3 VBP1 KCND3 SLC32A1 RAB3D IDS HDDC2 HDAC6 EXOC7 SELENOM TMCC2 RTTN AGAP2 DHX29 VPS16 PAK1 RGS11 RRP12 RAP2B FARP1 NUBPL GANAB HDGF MCEE TRAPPC14 FAHD1 LYNX1 RLBP1 FLNA VWA8 PTGES2 MINK1 SPECC1 ANXA11 TSC1 ABCA2 VCAM1 OSCP1 SNX5 EPHA4 STX1A RBM14 MTFP1 RAB7A HMGCL SEPTIN5 MTCH1 RIC8A SCRG1 H2AX CRKL WDR44 GRSF1 PALS2 CTBP1 RYR3 STAG3 GRM3 AP2B1 PTPRG HSBP1 CCN6 TAPT1 TRAP1 EIF3C BCR TPP2 GDPD1 CPNE3 FAT4 PTPRE CPNE6 SEPTIN7 MPV17 PKP4 EEF2 FBLN5 KRR1 SRSF1 GPM6A WBP1 TSC2 ARSB SMAP2 NEGR1 YIF1B FHIT MPI HMOX2 TJP2 EMC2 SEC13 ELMO2 TSN MFF GCSH APOO MATR3 ABCA7 SUOX WNK1 FMN2 SFPQ HINT2 POLR1F PURB UCK1 KIFBP ADPRH RGS20 CYCS EXOG UBE2M SRSF4 ADPGK CDC42EP4 LMAN1 FLOT1 SUMO2 RPN1 CAP1 PLCD1 TRIM3 SYVN1 LDHA ACLY ATP5PO STK25 OLFM2 PTK2 PRRT3 NOL3 CNPY2 TOP2B PTPRD REV1 ITIH4 GATM DGKQ KCTD8 POLR3F WDR45B SRPK2 DDAH1 HSDL2 OXSR1 MYCN UQCRC1 DCLK2 REEP2 GPC1 MLST8 NSF ANLN CETN2 NF1 KCNA2 MCCC1 NOVA2 RNF11 CLSTN3 PGK2 VCL NEURL1 VAMP7 MYL6 TNK1 RAB6A CNTLN CLPP PTPRF CCM2 VPS25 RCN1 SCP2 SPCS1 TPRKB ASPNAT RAB4A FXYD7 ARFGEF2 RAB3C UBE2K CLCN4 MAP1S PEA15 TTYH1 UFD1 KCNB1 UBE3B KTN1 RACK1 COQ3 CPNE9 MTMR2 A1CF RAB2A DNM1L MON2 MUL1 EIF3H ATP6V0A1 SUPV3L1 ILF3 TTC9 CPT2 CAB39 GGPS1 CHMP6 CHTOP SRC SYNC TRIM9 CLIP1 BCAS1 ANXA2 TDRKH ACYP1 EMC1 TIMM29 TTC16 LMTK3 CIRBP QDPR SCG2 ASPH RHEB HMGN1 TF PRDX4 PUM1 FKBP5 XPO7 TMUB1 CHD6 L1CAM GGA1 CLIC6 PACS2 PCCA IST1 PPM1F STMN4 GPSM1 DLG3 FIBP CDK5 PDE1A TIMM50 CRYM GNL1 UBE3C WBP11 LIAS MTMR1 TBL2 MSRA COX7B EVL ACTB LSAMP ADCY2 B3GALT4 MT-CO1 RHOB CTSA PSIP1 FAF2 CBL SEPTIN3 CPNE7 CYRIA CBLN4 HTRA2 RAB4B MRTFB VAT1L PALM AP2S1 MSI2 HPCA SND1 ACSF2 OXA1L NME1 AP3B2 EHBP1 PTPRA GSTM4 CHMP7 RGS17 PPP1R12A RBBP7 TOMM20 TRNT1 AQP4 KIF5A DDC PIGS TAOK1 TANC2 SCYL1 ENSA EPPK1 MAGI2 CNOT3 COPS8 NONO CERS1 ERBIN GNAS ABHD4 SMC3 SYNJ1 FXR1 DAD1 SNPH KIF3A GATC TTC7B MPP2 PNKD NRCAM STX5 GRM1 RELL2 AIFM1 DOCK3 UBA1 NRP2 TXNRD1 NEFL TIPRL LMNA RWDD1 UQCC2 GMDS NSDHL PSMD5 BCAP29 NT5M RAB5B CCDC51 CDKL5 MGLL PHPT1 GSTO1 COX5B VMP1 TMX3 NINL ACOT7 AIMP2 PA2G4 NFASC ATOX1 NUFIP2 TOMM40 HID1 ACTN1 EIPR1 SHPRH DDX17 IGFBP6 ILF2 ZWINT ITGAM CHMP3 CD47 WIPI2 GRIK3 CCSAP NLGN1 CALR SCG3 GFAP CAGE1 ACBD6 SCOC TWF1 TLN2 PMM2 RPTOR HYOU1 CUL2 HTT MUTYH FSD1L CSN2 SF3B1 COQ9 SRPRA SRSF3 ADCY9 ACADM FKBP4 CUL5 APLP1 MLC1 PTK2B EXOC2 TPBG SLF1 ADD2 ELP2 ACTN4 GSK3B PHGDH AHCY ARMC6 PSME3 CISD3 ARCN1 RP2 EXOC4 TTC19 CNNM1 EDF1 APMAP SGTB PSD RAB2B PANK4 EXOC8 BLVRB AQP1 ABI1 TMX1 ABCF2 RAB12 DGKZ UCHL3 TRA2B NOS1 STIM1 NTRK3 CPPED1 MARK4 CNTN2 ATP6V1D ATCAY SMAP1 TPD52L2 UBXN1 SNX2 ARL1 FMNL2 STUM AP1S1 PAM16 PHF5A RBM15 NAAA KMT2A CNDP2 KGD4 DBNL STX16 GALC NEFH IBTK SYNE1 RBBP4 KCNC2 HECW2 EPDR1 BTAF1 LRRC7 KRT7 SELENOF PSMD3 IPO9 DGKE RTN3 PRDX3 CELF1 CDK18 UBL4A SNTA1 DENR TNIK DCTN6 VPS51 STRN3 TPD52 CADM4 FBXO7 GRIA2 AIG1 CLU TIMM23 CROCC ISCA1 NWD2 NTM POLR2A NOP58 NSG2 CPEB2 DDX3X FRMD6 CPLX1 ACSL1 NRP1 MTOR ARL6 PGP TENM4 COQ6 GTF2I TACO1 RTRAF RHOT2 HKDC1 SCFD2 TRIM28 CBR4 FAM3C SLMAP EMC4 NISCH HYPK P2RY12 SYNE2 LRP1 H1-0 VPS28 EXOC1 UBXN6 VAPA IGBP1 FXYD1 MBP ANK3 DCTN3 SARNP HADHA ERH GPD1L FABP7 ABCD2 DGAT1 ALG2 AP1B1 SRP68 USO1 CNPY3 FKBP8 FKBP2 CYB5B HEXB BPNT2 NAA25 PPP1CA TIMM8B REEP5 DHRS4 NEFM COX5A PTGDS PRAF2 IVD RER1 SF3B3 TMEM35A DDX3Y PARL NRIP2 FMNL1 PHB2 DHRS1 SGTA CRYL1 CARM1 ELP1 AP3M1 ASAP2 KCNH1 AMD1 TNPO3 CDIP1 CNOT7 DDX5 CYP21A2 DCTN2 SNX4 IRGQ CNN3 TMED9 IDI1 SPAG1 SON KCNA3 EEA1 ATP6V1F RELCH HIP1R EPN3 NT5C RAB9B ELOC SMS GRIA1 CSRP1 ANK1 DCTN1 HEBP1 SCYL2 BNIP3 MYO6 CLVS1 FDPS PHF24 SCFD1 DTX3 MYO1F CMPK2 FNIP1 MEAK7 DOC2A TPBGL OXSM KSR1 QKI KCNA1 KDM4A CUL3 RAB5A TAOK2 PSMD7 SKOR1 CLIC1 KCTD4 SLK PRPS2 HABP4 PAK2 GNAO1 SCN9A KDSR FN3K ABCF1 GLTP GNAI2 SPAG9 FSD1 ACAD8 STX12 GRIK4 IDH3A TCEA1 CCAR1 TPD52L1 VTI1B PFDN1 PCBP1 ATP5F1E PPP1CB MOB4 ARF4 CADM3 TSFM CELF6 CYTH3 TPPP LACTB KPNB1 TPRG1L PRKRA EIF1 EIF3A CHGB PRDX6 TOMM7 PLPP3 MLEC SNX27 EEF1G HSPA9 SV2A TIGAR RAB1B DLG2 GRK6 FNBP1 EMC8 TRPM2 PSMD6 AP3S1 OSBP MYL1 PLLP RAB8A PFDN5 AACS ATP9B SAR1A PGBD5 ACAT1 OGA ABCD3 RAP1GDS1 SURF4 ADAD2 ECSIT PON2 BLMH SYN1 CLINT1 RAC3 JPH4 NBEA STRN CD82 MTX2 ACAD9 RAF1 SYNJ2 TTYH3 AP1M1 ROCK2 PLIN3 MIPEP NPTXR PAK3 SIRPA PEX14 PRRT1 HNRNPM SCRN1 DHCR7 MESD KCNQ2 RBP1 TFAM SULT1A1 CRK TBCD SVOP KIF1C ITM2C TMOD2 C12orf57 HECW1 PLP2 ARF1 LARP1 PCLO COPG2 SENP6 BCAT2 FUT9 MAP2 CPT1A CD34 EIF3D DCLK1 OSTF1 NDRG3 MYH11 ANXA6 MT-CO2 GNAI3 UBE2O PRDX5 SH2B1 MTARC1 CDS1 SULT4A1 ICAM5 PSPC1 DRG1 RRAS2 TAF6L BASP1 NIT2 PRRC1 DPP3 PROM1 MTX1 SRR PABPC1 CNOT2 AP2M1 RGS14 RAB35 MDGA2 COX6C STX8 MARK2 HOGA1 SYNPR KYAT3 NPTN FANCI CALB2

Column: jciinsight-10-184041-s251.xlsx-FC_1_Unique_peptides_score_35-Unnamed_1; jciinsight-10-184041-s251.xlsx-HP_1_UNIQUE_PEPTIDES_SCORE_35-Unnamed_1
Genes (1745): CNTN1 PDCD5 NONO LASP1 TMED4 BRK1 RAP2B STUB1 CHKB ABR PRRT2 COPG1 ALCAM GNAL RIC8A PLCL2 FSCN1 HNRNPM MCCC2 KCNC3 ATP9A STX16 PAK5 EIF2A LDHB TDRKH VPS52 BAG5 IST1 MMGT1 G6PD CYLD DDB1 STK11 SGSM1 OLFM1 CALB2 SMIM1 FMNL1 DPP6 COX5A UBXN1 SNX18 WIPF3 NLGN1 MPP2 TRPM2 RHOA NYAP2 CNP CZIB FIS1 PRDX5 NAB2 WDR48 FAF2 VPS41 RAB10 CMPK2 NAMPT PGK1 BCAP31 TSNAX RAB4B PSMD2 CETN2 PTPRS RAP1GDS1 SEPTIN9 HSPA9 CTBP1 TPPP3 IGSF8 NBEA RACK1 DIP2B ETFA SFPQ PREP PFDN2 MRTFB VAPB UCHL5 CLIC4 EIF3B CAMKV SLTM ACTB TUSC3 OXR1 PALM2AKAP2 CISD1 RAB5C LAT2 RUFY3 DPY30 UBE3B AJM1 SET PPP1R3A AIMP1 TAMM41 SARNP FMNL2 PLCD1 H2AC25 ACBD6 CADM2 CD47 BIN2 KGD4 SNX2 PRPS1 LAMP2 APOO CPNE1 PLLP KCNB1 MEAK7 BCR MFF RMDN3 SMDT1 SULT4A1 SYK ADD1 H2AZ2 CPNE7 CNTLN CD82 PMM1 MAP6 ATG7 SNX5 TIMM13 NOP58 PYGM AP3M1 UBXN6 GET4 TPD52L1 ACSL1 BLVRB WDR44 GSTK1 DDX17 MLST8 GFRA2 TIMM10 ARF1 EIF3K RDH11 PMPCB THY1 CRK ACSF2 SYN2 RTRAF PEF1 CYGB KIT PRRC1 AP3M2 TMX4 HTRA2 MTAP ETHE1 MAP1B HARS1 C1QBP CPT1A DGKE NEBL KALRN COQ7 STRAP REEP1 ACSL3 BCAS1 CRYM PGBD5 SNRPD3 HECW2 THEM4 UBE3A SYNPR DCPH1 ACAA1 VPS28 AMPD2 GSX1 ARL8A ANXA5 TBL2 ACTN4 SYT3 CCDC88A ARL6IP5 CRYAB PTMS SMPDL3A NUCB1 STK39 CAB39 LMNB2 ADPGK NSDHL SRC TPM3 PREX1 SRRM1 MT-CO2 EPHB3 SLC1A4 RAN CLIC6 PSMD5 LIAS FNBP1 RAB1B GPM6B ANXA6 SQOR HACD3 NRN1 CNOT2 CLIP1 GPX1 UCHL3 SCO1 MAL2 RAB14 PHF5A CCN6 AP1M1 ARRB1 PHB2 TMX3 RAB3A PUF60 PTPRJ HGS HYOU1 GCDH ABCB9 PDK1 PDP1 SLC32A1 PSMD1 MPC1 ROBO2 NCDN PCBP2 MYL1 VPS18 NUTF2 DOCK9 HMGB1 ARPC3 DNAI7 PSMD3 ALDH2 TWF2 PDXK EIF3A RTN1 TIMM44 APOA1 SPCS1 MBOAT7 COQ9 LUC7L MLEC PPP6R2 BSDC1 DDC SHFL SPAG9 U2AF2 KPNB1 WDR13 VCAM1 EIF3L CNPY3 PDZD8 VAPA GLRX5 CKAP5 TSC1 DECR1 FXR1 COX5B STRN ARF4 EIPR1 EEF1A1 FXYD7 DGKB COQ6 ATP5PO TOP2B ELP1 TAOK1 MSRA OXSM SPCS2 ELMO1 CERS1 HCCS C12orf57 GMPR NT5C RAB3C SMS HDDC2 WDFY3 DBNL VAMP4 SETD7 CCDC6 ABCD3 RGS10 BIN1 LGI3 HABP4 CRKL TKT HAX1 SCOC TIAL1 PLCH2 HINT3 KIF5B EIF3F GRIA2 C1QB FN3K RGS7BP NEDD8 NEFH GRM7 CHMP5 DCTN3 ERC2 NPLOC4 PAIP1 LYRM4 EPHA4 ACADS HINT2 RGS11 SNX27 KTN1 BUB3 RAB35 DNPEP RFTN2 UQCRC2 GGA3 GLRX3 CCSAP G3BP1 CLVS1 MOBP PYCR2 STX6 TSC2 STUM GSTM1 S100B HSPB8 CROCC TNPO2 COPS8 VTI1B PCP4 HEBP1 DCLK2 ATP5PF ARL8B PTGDS MYO1D ENAH PCLO LMBRD1 IPO7 ACSL6 CCNY MECR SARDH MIPEP GMFB RAB6A ISCU WDR1 GNA13 DMWD PTPRA ITM2C PPP1CB ACADM AACS SCN8A ARPC4 HSD17B10 RBBP7 WIPF2 HACD2 POLDIP3 GID8 CKAP4 FABP7 LY6H SCFD2 MYO16 RBM14 MFN2 DHRS4 HINT1 ABCD2 ITPA ECH1 HOOK3 CSRP1 CSTF3 EEF1B2 DNM2 TENM4 APLP2 TRPV2 HDAC2 CDIPT WBP11 FUBP1 OBSCN CLPX GPD1L SND1 CUTA HNRNPD WASL KCNA4 SFXN5 NTM AGFG1 PON2 EVL SYT12 MAGI1 NME2 SLC30A1 SRSF2 RAB6B MTFP1 BRSK2 MARK2 STIM1 API5 AAK1 LIN7A GPC1 EEF2 LETM1 BTAF1 PGM3 SLK FAAH COX6C AKT3 LSAMP PSMD6 RGS7 AP2A2 VMP1 ATP6V1D ARFGEF2 ROCK2 NEO1 ARF6 PSMD9 CDC42BPA USO1 ABCA7 RAB4A SNTA1 CDK18 MAP1A CDC42 RER1 COPG2 PDE1A AP3D1 PSD3 NRCAM ASPH CPSF6 SF3A2 CD46 AIFM1 ARPC2 CDV3 TFRC BANF1 STX8 FYN BCAT2 APMAP BCAS3 CDK5 LIN7C QDPR GNS STMN3 FMR1 UFM1 PLEC PMM2 SYT7 CPT2 RGS12 TTC16 CAPS2 RGS6 PRRT3 PDIA4 RHOB VDAC3 TTC19 VPS51 MLLT11 SDHB GAA ADH5 GCN1 PKP4 MIF WNK1 PRKRA MIGA1 TAPT1 TPM1 SORBS3 PPT1 HCN2 PPP1R13B ARL3 MAST1 ELMO2 HMGN3 MYCBP HUWE1 PRAF2 CDIP1 FABP5 PDK3 TWF1 NCK2 COQ5 SNX12 DHX30 CHP1 BSN YIF1B PISD GDAP1 SBF1 PPM1L FKBP2 NEFM BCAT1 COMT EXOG SFXN1 NUDC EFHD2 CHID1 RAC1 SLC44A2 AMPD3 PTN PNKD SRSF7 NMT1 MOG SEPTIN8 PPP1CA ITM2B SCRN1 FRY WASF3 VPS25 AGAP3 CDK17 TIMM23 STX1B ADK PRG4 CYTH3 U2AF1 HKDC1 RBBP9 RALY LYNX1 CUL3 PSD SCP2 SEPTIN3 PFDN1 PAFAH1B1 PTK2B ASTN1 PPID CISD3 OPA1 EMD PEA15 SNX3 GSK3B NCAM2 WFS1 PSMD4 FAS NTNG1 XPO1 ECI1 MADD DOCK4 ITPR1 TYRP1 TIAM2 UBR4 RAP1B BRSK1 ARSA TMOD2 DMAC2L AP2S1 L1CAM ARMC6 BRAF HPRT1 ANXA2 CLMN NAA25 AHCY MCAT OPLAH DCX NUDT3 FKBP8 PPM1A ACOX1 ACAT1 PPIB TLN2 ADRM1 ACTN2 SKP1 ALG2 ADCK1 HK1 TSN ALDOA PEBP1 RAB12 FAM3C FLOT1 BNIP3 SACM1L CLINT1 GNAQ RYR1 PHPT1 EPB41 GOSR1 GRIK4 MGLL TPD52L2 MAP2 SUOX CUL4A SCN2A NUDT21 AP2B1 APOE TNPO3 CADM3 ACOT1 IDI1 CSDC2 RAB21 NME1 VAC14 GANAB ERO1A KCND3 ACAD9 MYH9 STX12 GSTP1 FDPS ERH DGKG CPLX2 PPP1R2 SV2B ZDBF2 DCAF7 MLC1 CHGB MATR3 JAM3 ARPC5 ACADL PGP VCL DCTN1 UXS1 TPT1 SUPV3L1 KIFAP3 C1QC ARCN1 STAU1 VAT1L ACLY GRHPR TTYH1 REV1 ZYX KDM4A RBM12 OSTF1 PSME1 COTL1 PDPR GNAI3 EWSR1 CDC42EP4 MARK4 MPP3 CBR4 RAP1A NFS1 CLCN4 KIF3B TRIM3 STT3B PLPP1 DGAT1 MON2 MAP4 WBP2 GMPR2 ANK3 AGK MTX1 RAB8B EIF3I GSK3A PARK7 RAB2A HNRNPL MCEE HIP1R EXOC5 RABL6 NCALD RIMS1 IDH3A RAE1 EEF1G PDIA3 ELOB EMC1 UBA3 PTH2 GNAZ SCYL1 KCNA3 ACYP2 EIF3D COQ3 ANK1 ENPP6 TACC1 NDRG4 TXNL1 NSF APBB1 VSX2 COX7C EIF3G SGIP1 PSMD8 AGAP2 TNPO1 NSG2 COPB1 RAB24 CCAR2 MTPN STRN4 AP3B2 PHAF1 NTRK3 CRIP2 RBM8A VPS45 AMD1 SCFD1 REPS2 ATP6AP2 DGKZ ENY2 PTPRE LMAN2 ELAVL1 RGS17 TDRP SARM1 RYR2 GLTP MARK3 TRIM9 KHSRP RAB8A NFASC ADPRH SNRPD1 PRPF19 MAPT KCTD4 CPNE4 PHF24 DHX9 SRPRA HADHB EPN1 PURA HTRA1 LSM12 RGS20 HDHD3 ACAP2 LMAN1 FHL1 DCLK1 DDAH2 FMN2 CAMLG IVD UBL4A H1-0 CNDP2 UFSP2 RP2 CALU TRA2B DCTN4 VTA1 PFDN6 SIRPA RWDD1 NDRG3 PPIA MECP2 DDX5 PZP AGFG2 NCAN RGS14 SCN1A HERC4 KCNA2 EMB ENSA EEA1 SVOP PEX5L ALDH5A1 KSR1 NGEF CPNE2 STIM2 TRIP12 DHRS1 TBCD PIGS RRAGC NRBP1 PIGT MPI ANXA11 RAB31 CADM4 MLF2 SAFB RAB2B ELOC RAB5B SCRN3 RNPS1 ANXA7 MIA2 RHOT1 CSNK2B SBDS ADCY9 ISCA1 ANKH AKAP5 PAK2 EIF1 ERP44 PTBP2 STAM DENR GRB2 KLC1 BASP1 SYT2 GRIA1 ATAD1 EPS15 COX7B UBE2N GALK1 CRYL1 CNTN4 SMAP1 LGMN CSN3 ARL6 NDE1 MCTS1 GFAP CNN3 SLIRP MMS19 TFAM CYRIB THOP1 UQCRC1 CPSF7 ARF5 MAG MBNL2 GRIA4 ACTC1 FXYD6 GGA1 BRCC3 PHB1 ERBIN TACO1 DCTN5 PTK2 ARL15 HMGCL CELF1 ACOT7 SNPH NIT2 CPT1C SURF4 RAP2A FSD1 GIT1 UBE2K ALDH18A1 STRN3 TJP2 KCNJ6 SF3B1 PCCA EIF3E RAB7A ATP5MG SCN2B DLG1 VWA8 BPNT1 MRS2 ATP5PD PPP5C LRP1 SGTA PABPC1 PGAP1 NTRK2 HM13 MT-CO3 STAU2 DAD1 DHCR7 CPNE5 DPP9 OS9 GRIA3 PAM16 ATG5 SEPTIN4 PSME2 ANLN GTF2I RHOG TLN1 NAGK CSDE1 HTT CRTC1 NLGN3 CDC42BPB SLC12A7 PI4KA STK25 EHBP1 TUSC2 COPS4 TOM1 PTPRG DHDH MTDH GRM1 CALR RASA3 OTUB1 RRBP1 LGI1 CPNE6 TANC2 EPPK1 GNB5 GRIK2 MOGS CUL1 NWD2 UQCR11 SEZ6 KIF3A SDHA APLP1 EEF1D PIGK PADI2 RRAS2 ATP5F1E OXSR1 WDR7 RTN4 HDHD2 TPPP ATXN10 CORO7 MT3 MPC2 CALB1 RDH14 MATK CHTOP CMTR1 THEM6 TRIM28 CD81 NT5M PLCG1 CLSTN1 WIPI2 SFXN3 GSTM5 DLG3 CLSTN2 GRM3 SNX1 VCAN CBX3 ATRN P2RY12 FKBP3 DAAM1 DDX1 KIFBP FGF1 RALA SEPTIN6 AP1B1 GLOD4 CBR1 SLC30A3 SNAP91 NLRX1 SIK3 TOMM7 GCSH MSI2 PPM1H EXOC3 SGTB SLC44A1 PPOX CNTFR PRDX6 TPBG AQP1 UBA5 SPAG1 SNW1 NUMBL COPZ1 BROX CLIC1 CYCS PGAM5 ZWINT DTNA DLG2 COPB2 GAK STK24 FKBP4 ABCF2 CPLX1 PYGB HCN1 CENPV NISCH LARP1 SNX4 PLK4 PAK1 COASY CNOT7 MTMR1 HMOX2 PLPP3 CUL5 REEP5 VPS11 CCT6A TTC7B NOVA2 GNAI1 QKI SSBP1 ATOX1 SYNE1 EIF3M VDAC2 TOMM40 CARM1 MT-CO1 PIN1 VPS53 CDKL5 ACOT2 PDE2A ILF3 CLIP2 EXOC8 SEPTIN7 KLC2 CTSA CLCN6 RAC3 EIF3C CD34 TIMM29 ACSF3 TRIO STX1A ICA1 GRM5 COPS5 DCTN2 STX4 HYPK UBE2O RHEB DIP2A ACAD8 DNM1L PLD3 CAP1 MAT2B ADD2 TRAP1 HNRNPK BAG6 LAMP1 TTYH3 CSE1L ABL2 NPTXR PALM WDR47 LYRM7 TIGAR ATP6V1F KYAT3 EXOC2 SEPTIN5 PURB SEC13 EFL1 GNAI2 SYNPO NPM1 SPRY4 FXYD1 PIR DPP10 SCN1B ANXA3 GRM4 PPP1R12A GOLM2 MYEF2 ACYP1 PTPRN PRRT1 DAAM2 ACTN1 PDK2 RAB23 PLCB1 IMPA1 TMA7 COX20 TNIK PCNP TMED9 VBP1 RELCH EDF1 DDAH1 CMC1 PTPA MAIP1 CYRIA DPP3 DCAKD ROGDI RMND1 RAB15 PRR7 WASF1 ATP6V0A1 EXOC7 CDK14 RALB RAB3B MTCH2 SRPK2 ASAP2 HEXB NCS1 CPEB2 SRSF3 PSIP1 GET3 NRP1 GPHN GPC4 KIAA1217 KIF2A TMX2 ABCE1 SLC25A10 VPS50 GSTZ1 APBA1 CCDC51 ATP6V0C TBCA EMC8 PTGR2 ABCB6 BLMH NCLN CNR1 NUBPL ARSB MTARC2 DCUN1D1 LMTK3 UGT8 PLCL1 MCCC1 G3BP2 MACF1 TOMM22 CUL2 TBCK RPN1 BPHL KCNA1 PTGR3 ASPA CALM1 SYN3 EXTL2 CLCN7 CLPB B3GALT4 TRAPPC14 ATG3 MGST3 UQCR10 MARK1 SPTA1 ACSL4 CADM1 PFDN5 FLOT2 FAHD1 MYH14 ACE NCEH1 ABCB7 DTD1 OGA VPS4A PRMT1 BCAP29 NOMO1 FBXO41 PPIF DDX3Y EMC2 ECSIT NEGR1 TOMM20 HSBP1 ASAP1 STIP1 MYDGF SLC30A9 GPX4 MYO6 SNX6 PCBP1 IPO9 AIMP2 EMC7 MTCL3 APOBEC3H BAX NEFL DGUOK HIBCH KCNH1 MCU NCAM1 TBCEL PPM1F RPTOR SLMAP SCAI HNRNPU WNK2 RAB18 PLIN3 USP9X RBP1 CHMP7 CNTN2 RBX1 SAR1A AP2A1 IDE CPPED1 PDE4A KCNQ2 RCN2 TTC3 PPM1E HSDL2 SPECC1 UFC1 AP1S1 FAIM2 GMPPB ABHD6 SF3B3 EHD1 SCG2 STMN1 ARL1 RIDA SRPRB ATXN2 OGT SCG3 HNRNPF ETFB ATCAY TF SYT17 RSU1 GNAO1 GNL1 SYNRG AHSG INF2 CBR3 RTCB TPP1 NOS1 AVL9 AQP4 MTX2 DHRS7 RAB1A MYL6 DGKH DLD NFU1 PRDX1 GLDC UFD1 DGKQ RNF14 LDHA DUS3L PDE1B CHMP6 NPTX1 COPS6 BOLA2 ANK2 RPL14 NDRG1 PDE6D SAR1B HAGH COPA UBE2M CPLX3 CELF4 RBM25 SYNC LRRC7 HMGN2 ASAH1 STX7 COQ8A GATC GFOD1 AHSA1 HMGA1 NUDT9 MTMR2 MBP LMNB1 ARMC1 ADCY2 NOP56 PSMD7 PPP2R1A UAP1 MT-ATP8 PTPRF SV2C APOA2 GPR37 RRAS DGKI ARAF C1QA DPP7 DDOST TOMM34 SEC63 GSTA4 MICOS13 GPM6A DDHD2 ABI1 AGO2 SMPD1 TMOD1 RRAGA OMG TMEM35A CYB5B VTI1A CDS1 ACOT9 TCEA1 SYT1 HEXA TIMM50 EXOC1 TMCC2 NRP2 UQCRH GRM2 PACS1 IPO5 CDS2 MIGA2 SDF2 PTPRD DMXL2 ITPKA TBCB EHD3 MYH10 PGM1 MT-CYB RELL2 PDCD6 PTCD3 ILF2 HACE1 MAPK8IP3 FKBP5 VDAC1 PTGES2 CDC37 EIF3H SV2A GDPD1 HACL2 SYNJ1 AMER2 NUCB2 TUFM CYB5A LIN7B CELF2 YKT6 OPA3 HDAC6 PCBP3 SYN1 FGF12 DDX42 CNOT1 RHOT2 LXN CHMP3 ECI2 STX5 GRIN1 NDRG2 MICU3 NEURL1 PDE4D HPCA UPF1 ATP5ME MESD CNPY2 VAMP7 TMED2 HSDL1 AIP BPNT2 GGT7 ERMP1 MINK1 WDR26 DRG2 GSTO1 TSFM ADCY5 MYADM RAB5A GDE1 WDR54 EHD4 PAK3 AP2M1 CSN2 REEP2 FARP1 HNRNPC BDH1 SRSF1 IRGQ OCRL ACTG1 TSPAN2 ERP29 SRR PACS2 SELENOF RBM3 CPNE9 PCSK2 GIPC1 PEPD MTCH1 RAB9A PAQR9 PSME3 SCYL2 VPS35 TMCO1 RTN3 OSCP1 UCK1 ISCA2 PHGDH NOL3 GCAT UBA1 UCHL1 SMAP2 CBS XPO7 TSR2 LHPP DRG1 ARPIN PRPS2 SRA1 NPTN SPG7 TIMM22 WDR37 ASNS EPN2 GRIK5 ABI2 TIMM8B OLA1 SUMO2 PPME1 ITSN1 GRSF1 DHX29 P4HB CSPG5 PSPC1 TPRG1L KDSR VAMP2 MANF VPS16 PRDX4 CLPP SRP68 PDPK1 CNNM1 SMC3 FXR2 FBXO2 PGAM1 EXOC4 VAT1 LACTB GPD2 OLFM2 TPD52 ECPAS PDIA6 NRBP2 CLYBL LMNA TXNRD1 RO60 GAS7 GFM1 ABCG2 EPDR1 ABCA2 VGF RIN1 MAP1S OAT UQCRB CYBC1 PA2G4 VPS29 TTC9 MTOR TTC9B C6orf58 TRIM2 REPS1 CAP2 PARL SVIP RCAN1 GNAS DDX3X EMC4 PREB ICAM5 CAPZB SAMM50 PTMA DDX6 TIMM9 DOCK3 SPTBN1 HADHA NMT2 TPP2 ESYT2 TECR DLG4 TPR NF1 PIGU PURG KIF1A KIF5C STT3A AMPH MICU1 PALS2 MYO5A RLBP1 SNRPA IDS VAMP1 PCCB NLGN2 AP3S1 AP1G1 PRDX2 NEDD4 SELENOM TMX1 KCND2 GRK6 RPN2 FHIT GNA11 SLC24A2 RBBP4 MAGI2 ALDOC FIBP OSBP EFR3B PRDX3 CAND1 IGBP1 FUS UQCRQ
